Source: Rummagene, which extracts columns of genes from supplementary tables. Genes are given as human symbols even where the study used another organism, and not in the table's order.

Genes (7): CEL CELA2A CPA1 CPB1 PNLIP PRSS1 REG1A
Column: BMRI2017-5073427.nxml--Gene_name
Caption: The function of top 7 genes selected by L1/2 gLPCA is listed in **Table 5**  The function of top 7 extraction genesKLK12LPLCPA3CELA2BREG3GCES2

Genes (6): CELA2B CES2 CPA3 KLK12 LPL REG3G
Column: BMRI2017-5073427.nxml--Paralogous_genes
Caption: The function of top 7 genes selected by L1/2 gLPCA is listed in **Table 5**  The function of top 7 extraction genesKLK12LPLCPA3CELA2BREG3GCES2

Paper: PMC5392409
